Paper: PMC11294616
Gene lists read by software from the paper's tables and supplementary files (Rummagene). Names were converted to human gene symbols, whatever the organism studied; row order is not kept.

Column: 41598_2024_Article_68752.nxml-Table_2-Female
Genes (11): KPNA6, LSM14A, CHMP1B, PRPF18, SRPK1, CDC40, CSTF1, SNW1, NUP54, CTCF, POLE3

Column: 41598_2024_Article_68752.nxml-Table_2-Male
Genes (11): CPSF3, CDC5L, SRPK1, XRN2, LSM14A, HNRNPAB, TCF20, ST7L, TRMT2A, IST1, CSTF1

Column: 41598_2024_Article_68752.nxml-Table_2-FM
Genes (11): CHMP1B, TRMT2A, CTCF, SNW1, SPOP, LSM14A, SRPK1, CSTF1, KPNA6, CDC40, HNRNPAB

Column: 41598_2024_Article_68752.nxml-Table_2-Embryo
Genes (11): RANBP3, SUDS3, TRIM33, ERAL1, SNIP1, DCAF7, ERI1, AKAP10, WAC, TRPC4AP, RNF168

Column: 41598_2024_Article_68752.nxml-Table_2-LMH
Genes (9): IREB2, UGGT1, BBX, BUB3, AHCYL2, MRPS26, CDC73, SH3GL1, ALDH9A1

Column: 41598_2024_68752_MOESM2_ESM.xlsx-Table_S2-Table_S2_The_detail_information_about_21_pairs_of_internal_reference_primers_in_this_study
Genes (18): MRPS26, RANBP3, LSM14A, CDC40, FAM114A2, CSTF1, HPRT1, CTCF, ALDH9A1, UGGT1, RPL13, TBP, DNAJC24, ALB, GAPDH, WAC, SUDS3, ERAL1

Column: 41598_2024_68752_MOESM2_ESM.xlsx-Table_S3-Unnamed_2
Genes (98): DDX20, PANK2, SLC35E2B, JOSD1, PPP2CA, POLE3, EXOC7, GFM1, UBE2R2, PSMD6, NRDC, HNRNPK, GTF2E2, MTO1, COMMD5, IARS2, KPNA6, C1GALT1C1, CSTF1, C7orf25, FBXO28, CHMP1B, ADRM1, CTCF, GPBP1L1, PICALM, AP2A2, UBE2J2, FAM114A2, NAA50, RANBP3, DHX36, ASH2L, RAB7A, RAF1, PRPF18, PPP2R5E, CBFB, TYW5, XRN2, NR2C1, MSH2, MEAF6, TSLIG3B, WASL, ZCCHC10, IFNAR2, DCAF1, SPOP, TAF5L, CHUK, ARIH2, SRPK1, ATP6AP2, DHDDS, PCNP, ZNF410, LRWD1, PABIR2, RNFT1, GRK3, ITPK1, LARS1, F2, HNRNPAB, MACROH2A1, HNRNPR, NUP88, MAPKAP1, CELF1, DNAJC11, CPSF6, SLC2A8, SEC13, CCDC6, LRRC57, CERS5, ZFYVE19, RYK, ARCN1, CDC40, PCID2, ABI1, INTS11, ZNF622, CIZ1, EYA3, NUP54, STRAP, RAB2A, LSM14A, KHDRBS1, ELF2, WDR45B, SNW1, TRMT2A, NUP107, ZBTB26

Column: 41598_2024_68752_MOESM2_ESM.xlsx-Table_S4-Unnamed_2
Genes (95): YIPF6, FAM114A2, METTL16, TRMT2A, ATP6AP2, SLC25A19, RAB35, PHF10, API5, CTCF, UBE2D3, HNRNPR, RTF2, FYTTD1, XPO5, ST7L, HNRNPAB, NR2C1, GPBP1L1, XRN2, UBE2I, TCF20, PPP4R2, ALKBH1, EFL1, PABIR2, LSM14A, USP48, HAPSTR1, BRD8, BRAP, MSL3, NUP88, CDC40, C1GALT1C1, GTF3C1, SF3A3, DCAF1, ISY1, NAA30, DDX52, CHRAC1, ATP6V1H, FBXW11, PRCC, ZNF276, CERS5, MCMBP, TERF2, CSTF1, HNRNPA2B1, SF3B3, IST1, THOC1, YY2, OSTF1, ASNSD1, RNF8, KPNA6, CIAO3, TFIP11, CHMP1B, SPOP, JOSD1, RNFT1, COPG2, RNF114, E2F4, SNW1, DPP9, LIG3, SNX14, HNRNPA3, PRPF3, ZNF830, LEO1, UBE2Z, CDC5L, ASH2L, GPN1, GABARAPL2, SRP68, HDAC1, ATG16L2, HERPUD2, TMEM87B, CELF1, AP3M2, LARS1, FAM120C, SRPK1, AGPS, CPSF3, DPM1, CDKAL1

Column: 41598_2024_68752_MOESM2_ESM.xlsx-Table_S5-Unnamed_2
Genes (96): IFNAR2, HNRNPA2B1, LEO1, NR2C1, HNRNPR, PRPF18, PRCC, ZNF622, SPOP, TRMT2A, SNW1, MAPKAP1, CPSF3, ASH2L, PABIR2, KPNA6, CSTF1, IST1, USP48, HNRNPH1, GPBP1L1, RLIM, PCNP, AGPS, DHX38, FAM120C, TAF5L, DDX20, CIZ1, CELF1, CHUK, DCAF1, WDR43, HNRNPAB, RNFT1, SRP68, PANK2, SF3A3, LUC7L2, HDAC1, MTMR1, UBE2J2, XRN2, CNOT8, PRPF3, RAB2A, DNAJC7, ATP6AP2, CDC40, CDKN2AIP, SNX14, POGLUT2, PHF10, LARS1, JOSD1, TFIP11, CDC5L, LRRC47, RAB14, API5, CDKAL1, ALKBH1, LSM14A, GPN1, NUP88, EXOC7, KHDRBS1, TSLIG3B, COMMD5, COPG2, ZBTB26, TERF2, AAGAB, GORASP2, SLC2A8, POLE3, CIAO3, FYTTD1, SRPK1, HERPUD2, TCF20, BRD8, C1GALT1C1, DHX36, CTCF, NUP107, WDR45B, TMEM60, FAM114A2, CHMP1B, LIG3, UNC50, YIPF6, ZNF276, MEAF6, METTL16

Column: 41598_2024_68752_MOESM2_ESM.xlsx-Table_S6-Unnamed_2
Genes (99): GOLM2, ZNF280D, TRABD, POFUT1, MRPL48, SRP68, PPM1D, SNW1, FOXK2, SUDS3, DHX40, MCM3AP, ERAL1, SLC25A17, CDC27, ERCC5, SNIP1, POLR3E, TRPC4AP, DDX49, TLK2, FAF2, MACO1, CTTN, CIRSR, COG7, MICU3, MTA1, RUNDC1, HERC3, WDR45B, ATP6V1B2, ADPRS, PXMP4, DCUN1D1, RETREG3, SNX27, TRMU, RNF10, YIPF6, SGCB, MARCHF6, SPG7, ELF2, TRIM33, KIAA2013, TMLHE, SCYL3, FBXO11, VPS35L, AHCYL2, MIF4GD, YTHDF3, RNF175, MXI1, INPP5K, RHOT1, LANCL1, MADD, XRCC3, PPP6C, TRIM13, MARCHF7, RNF168, PLEKHJ1, WAC, USP25, PEX13, PRMT9, RCC1L, RRAGC, HERC4, WASHC5, NFATC3, AKAP10, RNF111, UBE2Q1, INTS2, ZMAT2, C2CD5, TPM3, NISCH, PTK2, IFNAR2, ZFX, ARHGAP29, PSMB7, LRRC28, ZNF451, LUC7L2, RANBP3, RAB1B, CARS2, DCAF7, ECD, CSNK1A1, DECR2, ERI1, MARK3

Column: 41598_2024_68752_MOESM2_ESM.xlsx-Table_S7-Unnamed_2
Genes (93): RAB35, LTN1, NAPRT, PAN3, MRPS26, LARS1, HTATSF1, YJU2, MAD2L2, ENSA, CAND1, PRPS1L1, IGF2R, GGA3, ATG9A, ALDH9A1, RAB3GAP1, YME1L1, PPP2CB, GLYR1, KCTD2, FZR1, GALM, RAB5C, CDC73, IREB2, NSFL1C, STRN3, DDX1, M6PR, SNX18, KPNA4, MRPL20, MAPK14, SH3GL1, SDE2, CTBP1, RALBP1, DYM, SLC71A1, COPS7B, INTS2, GNPTG, CLCN7, BUB3, RNF4, MRPL28, DARS2, TMEM245, UGGT1, CNOT8, ILF2, DNAJA2, ATP11B, SF3B4, KIAA0319L, PCIF1, PPM1A, MFF, ELAVL1, PDS5A, CASK, MARCHF7, ERGIC1, AHCYL2, RNF146, RALB, PSMD5, PEX13, GTF2E2, SP3, MED20, YEATS4, DDX41, TAF12, DPYD, SCAMP4, DUS1L, KIFBP, NBAS, RBBP5, PRRC1, MCU, CSNK1D, SEC22A, EXT2, CDC42, BBX, LSM11, RBM23, CAMLG, WDFY1, COPB1

Column: 41598_2024_68752_MOESM2_ESM.xlsx-Table_S8-Table_S8_Rankings_and_CVs_of_the_101_widely_used_HKGs_among_the_reliably_expressed_genes_based_on_the_stability
Genes (99): PRDX1, RPL22, TMEM50A, PGK2, RPS7, YWHAZ, AP2M1, PSMC1, P4HA1, TERF2IP, EEF1A1, MON2, MIF, ALAS1, RPS17, ANKRD17, MB, NDUFB3, LDHA, RPS10, PPIB, RPL30, EIF4A3, NELFCD, NDUFB8, HTATSF1, GABARAPL2, RPLP0, RPL9, GAPDH, MRPS27, RPL13, ALB, RPL27A, RBX1, HSPA8, PGAM1, POMP, NDUFS3, LAMTOR5, FBXW2, NDUFB4, RPS6, OAZ1, UBE2A, YWHAG, EPCAM, POLR2H, PPP2CB, POLR2B, TBP, EIF2B1, DNAJC24, HEBP1, HPRT1, LBR, SOD1, TFRC, RPL37, CYCS, COL1A2, CRELD2, RPL5, RPL6, PAK1IP1, MRPS30, MRPL19, RPL31, UBE2D2, EIF3L, RPS29, NDUFB1, VIM, GUSB, RPL4, GPX1, SDHA, B2M, SLC25A3, FBXO38, RPS23, NONO, SCD, ARF1, RNASEK, TUBB, HMBS, DIMT1, PPIA, TMEM11, GTF3A, CDC40, CIAO2A, RPL32, METAP1, RPL8, ATP5MF, RPL19, ECHS1
